Paper: PMC7411040
Source: Rummagene, which extracts columns of genes from supplementary tables. Genes are given as human symbols even where the study used another organism, and not in the table's order.

Column: 41598_2020_70168_MOESM3_ESM.xlsx-List_of_target_genes-Supplementary_Data_2-1_List_of_target_genes
Caption: CancerSCAN version 1 targeted 83 genes, and version **2**  Supplementary data 2
Genes (376): RAD51D AXL KDM6A CASP8 TMPRSS2 U2AF2 IKZF1 KDM5A DNMT1 NFE2L2 DOCK2 EP300 BCOR BCR NRAS PRPF40B SMAD2 EPHB6 MRE11 CHUK CHD4 MUTYH CDX2 ARID1A ATM FGF10 GID4 BCL2L1 JAK3 TP53 MET DAXX BCL2A1 TNKS CCN6 FGF6 TGFBR2 CTNNA1 ITK IGF1R ASXL1 PDGFRA MLH1 CTNNB1 CCNE1 BCL2 TNFAIP3 MAP2K4 APCDD1 SLIT2 RUNX1T1 ETV6 EZH2 ETV4 KIT ARFRP1 APOBEC3B PTPN11 IDH1 CARD11 DIS3 FANCI CDKN2A IGF1 MAML1 NSD1 PRKDC PARP2 CDH20 FANCD2 CDC73 PIK3R1 TSHR AXIN1 CBFB FLT4 SMARCB1 ATRX KMT2A ERG BCL2L2 NF2 XBP1 IKBKE CDK4 CRKL RAF1 MAP3K13 EPHA3 RNF43 PAK3 ABL2 ATR CDKN1B BLM CD79B REL BRD3 FOXL2 EYA2 ADGRA2 BRAF NFKBIA PTCH1 FGF12 ROBO2 AKT2 TNKS2 ELMO1 BCL6 CDH5 SMAD4 GNAQ ALOX12B LMO1 FOXA1 SUFU CDK12 CHEK2 BARD1 CDK8 XPO1 SPEN ERBB2 KRAS CREBBP LRP6 ABL1 JUN JAK1 FGFR3 PMS2 NCOA3 IRF4 FGFR2 PARP3 CDK6 PAK5 PNRC1 SRSF1 MDM4 SPOP SOCS1 ZRSR2 H3-3A ALK LRP1B EPHB1 KAT6A FGF4 SMO PDGFRB STAT3 RPA1 BACH1 TSC1 SRC MTOR CDKN2C PHLPP2 ETV1 INSR CRBN PTCH2 FGFR1 BRCA1 CEBPA SKP2 EGFR NKX3-1 FANCG KMT2C NUP93 CUL4A MPL SF3A1 RB1 FGF3 AURKA HOXA3 MSH6 SMARCA4 FUBP1 HRAS FANCC SETBP1 RUNX1 CCND2 FANCE AKT3 NKX2-1 MCL1 ARID1B KEAP1 JAK2 GRIN2A IL7R FGF23 FANCM TIPARP GNAS PIK3R2 TET2 TENT5C NTRK2 STAG2 PRSS8 STAT4 GNA13 NOTCH2 BRCA2 H3C2 AR GNA11 RAD51C PBRM1 SRSF2 CD79A CDKN2B RAD54L RAD50 CCND3 AMER1 PRDM1 FGFR4 ROBO1 NTRK1 NOTCH4 MYCL CYP17A1 FLT1 SMAD3 SETD2 PARP4 MED12 TBX22 CSF1R SYK CHD2 DNMT3A NF1 SEMA3E NOTCH3 APOBEC3A SF3B1 MYCN TBX3 STK11 CCND1 CTCF FANCL FGF14 FANCA TERT TRAF7 BTG1 INPP4B MDM2 B2M PKHD1 MYD88 GUCY1A2 SRSF7 GSK3B ERCC2 PIK3CG EPHA6 LTK MAP2K2 CDC42 CYLD EWSR1 TSC2 RAD52 PPP2R1A NSD3 RICTOR HSP90AA1 CDH2 ZNF217 ERBB3 PLCG1 MSH2 FLT3 NCOR1 IGF2R ARID2 FBXW7 CHD1 ARAF KDM5C U2AF1 KLHL6 XRCC3 EPHA5 PAX5 TRRAP DDR2 KDR CUL4B CIC TOP1 PGR HNF1A GATA1 MAP2K1 MITF CBL RARA PARP1 KLF4 BAP1 NOTCH1 MEN1 INHBA SMARCD1 GATA3 FGF19 ACVR1B SOX9 ERBB4 PTPRD FANCF EPHB4 AURKB PHF6 EPHA7 SMARCA1 DOT1L IRS2 BRD2 BTK NTRK3 SOX10 SOX2 ESR1 GATA2 SEMA3A BCORL1 MYC NPM1 APC RAD51 MEF2B RAC2 HGF HLA-A BRIP1 ETV5 PTEN RPTOR AKT1 BRD4 USP9X RAC1 ZNF703 MAP3K1 PRKAR1A WT1 WWP1 PIK3C3 RAD51B PALB2 CHEK1 TNFRSF14 SH2B3 IDH2 FGF7 PDK1 FAT3 PIK3CA ROS1 RET CRLF2 VHL CDH1

Column: 41598_2020_70168_MOESM3_ESM.xlsx-Pathways-Unnamed_1
Caption: CancerSCAN version 1 targeted 83 genes, and version **2**  Supplementary data 2
Genes (21): MDM2 JAK2 TP53 AKT2 PIK3R1 APC CDK4 PIK3CA NOTCH1 AKT1 RB1 FBXW7 CDKN2A AKT3 STK11 ATM SMAD4 CTNNB1 CDK6 MTOR PTEN

Column: 41598_2020_70168_MOESM3_ESM.xlsx-Pathways-Unnamed_3
Caption: CancerSCAN version 1 targeted 83 genes, and version **2**  Supplementary data 2
Genes (63): INPP4B SPEN CDK6 CHEK2 PDK1 CDKN2A FAT3 AKT2 CDKN2B CHD4 CCND2 LRP6 PIK3CA TSC1 CDKN2C TP53 CCND3 CREBBP FBXW7 NOTCH1 NFE2L2 PPP2R1A SMAD4 KDM5A AXIN1 CDKN1B NOTCH3 GSK3B SMAD2 JAK2 MDM4 CCNE1 NOTCH4 IRS2 AKT1 EP300 CTNNB1 RICTOR CCND1 RNF43 KEAP1 MAML1 MYCN STK11 RB1 RPTOR NF2 MYC APC ATM NCOR1 SMAD3 TSC2 CDK4 PIK3R1 MDM2 NOTCH2 TGFBR2 AKT3 ACVR1B PIK3R2 PTEN MTOR
